Paper: PMC11101828
Source: Rummagene, which extracts columns of genes from supplementary tables. Genes are given as human symbols even where the study used another organism, and not in the table's order.

Column: main.nxml-Table_1-Nearest_gene
Genes (7): ABCG2 AHR ALDH2 GCKR MCL1 MLXIPL POR

Column: main.nxml-Table_2-Nearest_gene
Genes (20): AHR FOXO3 FSHR FTO GCKR KBTBD2 MC4R MED13 MLXIPL MPI PCMTD2 PKHD1L1 PRH1 SLC25A17 ST8SIA3 SYT4 TET2 TMEM18 TOM1L2 ZMYND8
